Paper: PMC6358205
Gene lists read by software from the paper's tables and supplementary files (Rummagene). Names were converted to human gene symbols, whatever the organism studied; row order is not kept.

Column: v1.xml-Table_3-Unnamed_0
Genes (40): AADACL3, AMBN, ATP1A2, BPIFA2, CALCA, CLNS1A, CNBD2, CYP1A2, CYP7A1, DEFA5, DEFB4A, DGKB, DGKK, DPRX, FAM131B, FAM9B, FGF4, FGFR3, FMR1NB, GLYATL3, IFNA14, IL17A, KRT16, LAMP1, LCE3C, LPO, MEP1A, NPS, OR2V2, OR5M8, PHOX2B, RETNLB, RIIAD1, S100A7, S100A7A, SEMG2, SPINK9, SPRR1A, SPRR2G, TRIM55

Column: v1.xml-Table_4-Unnamed_0
Genes (32): AASDHPPT, ASH2L, ATAD1, AXDND1, BRD1, CCT6A, CD5L, FGF4, ITLN2, KAT6A, MAEA, MED1, MRPL45, MTBP, NARS2, NSD3, NUFIP2, PHB1, PHB2, PMVK, RAD21, SEZ6, SMIM19, SUPT4H1, SUPT5H, TBC1D21, TBC1D23, TRIM11, UBE2Z, UBE4A, ZNF572, ZNF597
